Paper: PMC11300572 (part 3 of 3)
Gene lists read by software from the paper's tables and supplementary files (Rummagene). Names were converted to human gene symbols, whatever the organism studied; row order is not kept.

Column: 401_2024_2775_MOESM3_ESM.xlsx-ENDOCYTOSIS-Unnamed_1
Genes (171): AAK1, ACTR2, ACTR3, ADRB2, AGFG1, AGTR1, AMPH, AP2A1, AP2A2, AP2B1, AP2M1, AP2S1, APOB, AREG, ARF6, ARFGAP1, ARPC1A, ARPC2, ARPC3, ARPC4, ARPC5, ARRB1, ARRB2, ATP6AP1, ATP6V0A1, ATP6V0A2, ATP6V0A4, ATP6V0B, ATP6V0C, ATP6V0D1, ATP6V0D2, ATP6V0E1, ATP6V0E2, ATP6V1A, ATP6V1B1, ATP6V1B2, ATP6V1C1, ATP6V1C2, ATP6V1D, ATP6V1E1, ATP6V1E2, ATP6V1F, ATP6V1G1, ATP6V1G2, ATP6V1G3, ATP6V1H, AVP, AVPR2, BIN1, BTC, CBL, CD3D, CD3G, CD4, CFTR, CHRM2, CLTA, CLTB, CLTC, CLTCL1, COPS2, COPS3, COPS4, COPS5, COPS6, COPS7A, COPS7B, COPS8, CTTN, DAB2, DNAJC6, DNM1, DNM2, DNM3, DVL2, EGF, EGFR, EPGN, EPN1, EPN2, EPS15, EPS15L1, EREG, FCHO1, FCHO2, FNBP1, FNBP1L, FZD4, GAK, GAPVD1, GPS1, GRB2, GRK2, GRK3, HBEGF, HFE, HGS, HIP1, HIP1R, HSPA8, IGF2R, IL7R, ITSN1, ITSN2, KIAA0319, LDLR, LDLRAP1, LRP2, M6PR, MCOLN1, NECAP1, NECAP2, NEDD8, OCRL, PACSIN1, PACSIN2, PACSIN3, PICALM, PIK3C2A, PIP5K1C, RAB5A, RAB5B, RAB5C, REPS1, REPS2, RPS27A, SCARB2, SGIP1, SH3GL1, SH3GL2, SH3GL3, SH3KBP1, SLC18A3, SLC2A8, SNAP91, SNX18, SNX9, STAM, STAM2, STEAP2, STEAP3, STON1, STON2, SYNJ1, SYNJ2, SYT1, SYT11, SYT2, SYT8, SYT9, TACR1, TCIRG1, TF, TFR2, TFRC, TGFA, TGOLN2, TOR1A, TOR1B, TRIP10, UBA52, UBB, UBQLN1, UBQLN2, VAMP2, VAMP3, VAMP4, VAMP7, VAMP8, WASL, WNT5A

Column: 401_2024_2775_MOESM3_ESM.xlsx-AUTOPHAGY-Unnamed_1
Genes (144): AMBRA1, ARL13B, ATG10, ATG101, ATG12, ATG13, ATG14, ATG16L1, ATG3, ATG4A, ATG4B, ATG4C, ATG4D, ATG5, ATG7, ATG9A, ATG9B, ATM, BECN1, CETN1, CFTR, CHMP2A, CHMP2B, CHMP3, CHMP4A, CHMP4B, CHMP4C, CHMP6, CHMP7, CSNK2A2, CSNK2B, DYNC1H1, DYNC1I1, DYNC1I2, DYNC1LI1, DYNC1LI2, DYNLL1, DYNLL2, EPAS1, FUNDC1, GABARAP, GABARAPL1, GABARAPL2, GFAP, HBB, HDAC6, HSF1, HSP90AA1, HSP90AB1, HSPA8, IFT88, LAMP2, LAMTOR1, LAMTOR2, LAMTOR3, LAMTOR4, LAMTOR5, MAP1LC3A, MAP1LC3B, MAP1LC3C, MFN1, MFN2, MLST8, MTERF3, MTMR14, MTMR3, MTOR, MVB12A, MVB12B, NBR1, PARK7, PCNT, PEX5, PGAM5, PIK3C3, PIK3R4, PINK1, PLIN2, PLIN3, PRKAA1, PRKAA2, PRKAB1, PRKAB2, PRKAG1, PRKAG2, PRKAG3, PRKN, RB1CC1, RHEB, RNASE1, RPS27A, RPTOR, RRAGA, RRAGB, RRAGC, RRAGD, SLC38A9, SQSTM1, SRC, TOMM20, TOMM22, TOMM40, TOMM5, TOMM6, TOMM7, TOMM70, TSC1, TSC2, TSG101, TUBA1C, TUBA3C, TUBA3D, TUBA3E, TUBA4A, TUBA8, TUBAL3, TUBB1, TUBB2A, TUBB2B, TUBB3, TUBB4A, TUBB4B, TUBB6, TUBB8, UBA52, UBAP1, UBB, UBE2N, UBE2V1, ULK1, USP30, UVRAG, VCP, VDAC1, VIM, VPS28, VPS37A, VPS37B, VPS37C, VPS37D, WDR45, WDR45B, WIPI1, WIPI2

Column: 401_2024_2775_MOESM3_ESM.xlsx-PHAGOCYTOSIS-Unnamed_1
Genes (103): ABI1, ABI2, ABL1, ACTR2, ACTR3, AHCYL1, ARPC1A, ARPC1B, ARPC2, ARPC3, ARPC4, ARPC5, ATP6V1H, BAIAP2, BRK1, BTK, CD247, CD3G, CDC42, CFL1, CORO1A, CRK, CTSG, CYFIP1, CYFIP2, DOCK1, DUSP16, ELMO1, ELMO2, ENO1, FCGR1A, FCGR3A, FGR, FYN, GRB2, GSK3A, HCK, HGS, HSP90AA1, HSP90AB1, ITPR1, ITPR2, ITPR3, KPNA1, KPNB1, LIMK1, LYN, MAPK1, MAPK3, MYH2, MYH9, MYO10, MYO1C, MYO5A, MYO9B, NCK1, NCKAP1, NCKAP1L, NCKIPSD, NF2, NOS2, PAK1, PGK1, PIK3CA, PIK3CB, PIK3R1, PIK3R2, PLA2G6, PLCG1, PLCG2, PLD1, PLD2, PLD3, PLD4, PLPP4, PLPP5, PRKCD, PRKCE, PTK2, RAB5A, RAB7A, RAC1, RNF213, RPS27A, SFPQ, SRC, SYK, TRIM27, UBA52, UBB, VAV1, VAV2, VAV3, VPS33B, WAS, WASF1, WASF2, WASF3, WASL, WIPF1, WIPF2, WIPF3, YES1
